Gene lists read by software from the paper's tables and supplementary files (Rummagene). Names were converted to human gene symbols, whatever the organism studied; row order is not kept.

Genes (311): XRCC5, COPB2, MCM3, RPL27A, RPL27, FARSA, RPS16, RPL8, RPS28, SET, RPS18, USP7, PRMT1, RPS5, ACAT1, HNRNPA1, SBDS, LRRC47, TRIM33, ZNF207, MSH6, HNRNPUL1, ZC3H15, HNRNPK, SNRPN, SHMT2, FTSJ3, PSMC4, EIF4A1, RPL29, FARSB, HNRNPL, MDH2, RPL11, TUFM, H1-10, DNM2, RPL35A, SMARCC2, MAP4, FKBP3, RPL10A, YBX1, RPL34, NPM1, HTATSF1, CCT7, EDF1, CCT3, CCT4, HNRNPA2B1, DHX9, LYAR, EIF5B, PFKM, MGMT, RPS4X, EIF2S1, BYSL, MVK, HNRNPU, SYNCRIP, RPS19, ACTL6A, ANP32B, RPL23A, PRKDC, RPL6, TRIR, RPL13, MRGBP, RPL30, MCTS1, HNRNPA0, RPL15, HNRNPD, NUP153, RPSA, RPS14, RPS12, HSP90B1, DDX1, EIF2S2, GTF3C4, RPL18, EIF2A, PSMD12, RPL12, NUCLEOLIN, RPS17, SRSF3, PSMA4, SRSF5, HNRNPH1, MCM4, RACK1, SPIN1, ARPC3, MRTO4, PSMB1, RPS24, HNRNPA3, ABCE1, RPL7, ARPC2, HNRNPF, SORBS2, RPL18A, PDAP1, ARPC1B, SNRPD1, CRIP2, HMGN1, CNBP, WDR11, SF3B3, DDX3Y, RPS9, EIF1, PSMA1, RPL26, EWSR1, PSMC1, RUVBL1, UBTF, SNRPA, EEF2, CHLSN, RPL10, RPS27, RPL31, H1-3, KCMF1, RPL21, APEX1, YWHAG, RPL38, MTHFD1, PPP4R2, HSP90AB1, PCNA, RPL17, EPRS1, ACTB, RPS7, RPS25, ACLY, SUB1, BCR, VRK1, NCBP2, HMGN2, RPL23, YARS1, NONO, RPS15A, RPL37A, CCT2, RPS15, EIF2S3, PDS5A, DNAJB1, RPS20, PSPC1, SNRPB2, FASTKD4, CCT6A, ABCF1, PRPF19, KIF11, DYNC1H1, FAU, MCM5, PRPSAP1, GAPDH, GOLGA8N, YBX2, ARCN1, RPL28, CPOX, SF3B2, PTBP1, ACTN1, CKAP5, SFPQ, EML4, ACTN4, DDX17, TSLIG3B, RBBP4, RCC2, CKMT1A, HMGB1, FEN1, RPA1, SMC4, YWHAB, BUB3, XRCC6, SRSF2, LRPPRC, DEK, RPS10, PNPT1, RPL13A, HNRNPR, EEF1A2, RPS3A, RPL7A, STK38, PPIB, FUBP1, PAK4, SSB, SLC4A1AP, FUS, TRIM25, RPS23, ECPAS, ALYREF, RPLP0, SERBP1, H1-4, RPL35, RPS11, RPL24, HSD17B4, YWHAE, SPTAN1, CPT1A, TOP1, DECR1, SSRP1, HDLBP, HNRNPC, RPL3, AKAP8, SF3B1, RPL4, RPL22, RPL19, CCT8, RPL9, PYM1, RBM39, ALDOA, GLUD1, ILF2, YWHAZ, RPS3, RPL36, PSMA2, TRIM28, H1-5, TMA7, RPLP2, CCDC124, ILF3, RPL32, DNMT1, PARP1, CALR, H2BC12, SNRPE, PA2G4, HP1BP3, DENR, RUVBL2, RPS27A, EIF3D, DNAJC2, SRSF1, RPS2, TCP1, RPS13, NMT1, UBAP2L, RPS26, SND1, PCBP2, GTF2I, RPL5, PABPC1, G3BP1, SUPT16H, RPL14, SRP9, TBC1D9, DDX5, CORO1B, STIP1, RPL36AL, RPS8, ANP32A, SNRPD2, PKM, HMGB2, RBBP7, KHDRBS1, LUC7L2, RHBDF1, TPP2, GEMIN7, SF3B6, ARPC4, EIF1AX, RTRAF, U2AF2, RPS6, RPS21, SYCP2
Column: oncotarget-08-77061-s002.xlsx-Sheet1-Unnamed_1
Caption: 167 in the cytoplasmic fraction and 54 in the nuclear fraction (Figure 1C and **Supplementary Table 1**)

Genes (27): KIF11, HNRNPL, RPS15A, HMGB2, NCBP2, ARPC1B, EIF2S1, H1-4, RBBP4, SYNCRIP, HSP90AB1, SNRPN, RPL18, CCT7, XRCC6, PSMA2, XRCC5, DHX9, ACTN4, NONO, RPA1, ACTB, PSMA1, HMGN1, SRSF1, DDX1, HMGB1
Column: oncotarget-08-77061-s003.xlsx-Cellular_Components-Unnamed_7
Caption: replication fork and the cytoskeletal regulatory Arp2/3 and CCT complexes (Supplementary Figure 2A and **Supplementary Table 2**)

Genes (34): TCP1, HSP90B1, U2AF2, XRCC6, PSMA1, RPL17, RPL19, RPS2, PRPF19, HMGB1, RBBP7, SRSF1, XRCC5, HNRNPK, EIF2S1, H1-3, RBBP4, SYNCRIP, ACTL6A, PCNA, SFPQ, SNRPB2, HMGN1, ARPC3, ACTN1, ACTN4, MSH6, ABCF1, PRKDC, EIF2S2, STK38, RPL18, NCBP2, YBX1
Column: oncotarget-08-77061-s003.xlsx-Cellular_Components-Unnamed_8
Caption: replication fork and the cytoskeletal regulatory Arp2/3 and CCT complexes (Supplementary Figure 2A and **Supplementary Table 2**)

Genes (34): SMARCC2, YWHAB, RBBP4, RPL19, EIF2A, RPL14, TCP1, PSPC1, XRCC5, MCM3, STK38, HMGB2, H2BC12, H1-4, CCT4, DNMT1, PRKDC, PPP4R2, PSMA4, SNRPD1, RPS3, HNRNPUL1, SRSF1, YWHAZ, SNRPB2, HNRNPU, RUVBL2, RPL17, NCBP2, HMGB1, PSMB1, PSMC4, MSH6, RPL18
Column: oncotarget-08-77061-s003.xlsx-Cellular_Components-Unnamed_9
Caption: replication fork and the cytoskeletal regulatory Arp2/3 and CCT complexes (Supplementary Figure 2A and **Supplementary Table 2**)

Genes (34): ACTL6A, RPL14, SPIN1, PSMB1, RPL13, PCNA, RPL17, STK38, NONO, YBX1, MCM3, HP1BP3, HMGN2, RPL27A, SNRPD1, CCT2, H1-4, AKAP8, HNRNPF, RUVBL1, RPS25, TCP1, PSMA4, RPL7A, CKAP5, XRCC6, HMGB2, LYAR, RPL19, CCT4, RPLP2, H1-3, SNRPD2, RUVBL2
Column: oncotarget-08-77061-s003.xlsx-Cellular_Components-Unnamed_10
Caption: replication fork and the cytoskeletal regulatory Arp2/3 and CCT complexes (Supplementary Figure 2A and **Supplementary Table 2**)

Genes (33): XRCC6, H1-4, AKAP8, SYCP2, RPL14, RUVBL1, U2AF2, NPM1, SYNCRIP, RBBP7, KIF11, RBBP4, MRGBP, CCT2, RPS4X, SUB1, SF3B1, STK38, H2BC12, PPIB, RUVBL2, CCT6A, SNRPE, RPL13, RPL19, CALR, RPS26, HMGN2, RPL35, H1-5, RPLP2, HNRNPA2B1, PSMD12
Column: oncotarget-08-77061-s003.xlsx-Cellular_Components-Unnamed_11
Caption: replication fork and the cytoskeletal regulatory Arp2/3 and CCT complexes (Supplementary Figure 2A and **Supplementary Table 2**)

Genes (33): RPL36, SND1, LYAR, H1-3, U2AF2, RPS2, RPL35, TRIM28, LRPPRC, RBM39, CKAP5, RUVBL1, RPLP2, SNRPD2, RPS6, PSMA4, STK38, SRSF2, AKAP8, CCT3, SNRPD1, MCM3, PTBP1, XRCC6, SF3B3, HMGN2, RPL19, RPS27, EIF2A, HP1BP3, RPL13, H1-10, RBBP7
Column: oncotarget-08-77061-s003.xlsx-Cellular_Components-Unnamed_12
Caption: replication fork and the cytoskeletal regulatory Arp2/3 and CCT complexes (Supplementary Figure 2A and **Supplementary Table 2**)

Genes (27): SF3B3, MCM3, RBBP4, PSMC1, H1-3, H1-5, CCT2, RPS2, YWHAB, RUVBL1, SYNCRIP, CCT4, RPS3, RPA1, HNRNPD, RPL27A, XRCC6, CALR, RPLP2, RPL15, RPS28, NUCLEOLIN, BUB3, U2AF2, SNRPD1, RPL14, SFPQ
Column: oncotarget-08-77061-s003.xlsx-Cellular_Components-Unnamed_13
Caption: replication fork and the cytoskeletal regulatory Arp2/3 and CCT complexes (Supplementary Figure 2A and **Supplementary Table 2**)

Genes (26): HSP90B1, RPL38, RPS3, NPM1, SNRPD1, RPL13, H1-10, SYNCRIP, YWHAE, CCT3, RPS3A, RBBP4, APEX1, XRCC6, YBX2, MCM3, HNRNPH1, SF3B2, PDS5A, CCT8, PCNA, SMC4, PRKDC, HNRNPA3, SNRPD2, RPLP2
Column: oncotarget-08-77061-s003.xlsx-Cellular_Components-Unnamed_14
Caption: replication fork and the cytoskeletal regulatory Arp2/3 and CCT complexes (Supplementary Figure 2A and **Supplementary Table 2**)

Genes (29): EML4, RPL36, FAU, CCT2, RPLP2, SNRPD1, SYNCRIP, PRPF19, SYCP2, MRGBP, H1-10, XRCC6, RPL30, YBX1, RPLP0, ECPAS, SNRPD2, RPS3A, PSPC1, RPS25, HNRNPR, MCM3, SET, HP1BP3, NPM1, U2AF2, RPL15, RPS2, PDS5A
Column: oncotarget-08-77061-s003.xlsx-Cellular_Components-Unnamed_15
Caption: replication fork and the cytoskeletal regulatory Arp2/3 and CCT complexes (Supplementary Figure 2A and **Supplementary Table 2**)

Genes (28): HNRNPA3, SBDS, RPLP0, H1-5, XRCC6, RPLP2, RBBP7, RBM39, RPL38, RPS20, SORBS2, H1-10, RPLP1, RPS3, RPL7, SYNCRIP, HP1BP3, HNRNPA1, RPL15, NONO, MCM3, TOP1, RUVBL1, SNRPD2, COPB2, SYCP2, RPA1, FAU
Column: oncotarget-08-77061-s003.xlsx-Cellular_Components-Unnamed_16
Caption: replication fork and the cytoskeletal regulatory Arp2/3 and CCT complexes (Supplementary Figure 2A and **Supplementary Table 2**)

Genes (29): H2BC12, RPS21, RPA1, SERBP1, RPLP1, CCT4, RPL31, RBM39, PYM1, NONO, LRPPRC, SBDS, FAU, TOP1, CCT2, SYNCRIP, XRCC6, RPL15, GEMIN7, SNRPD2, TRIM28, RPS20, RPS3A, RPL30, HNRNPU, RPLP2, SF3B1, H1-5, RPS2
Column: oncotarget-08-77061-s003.xlsx-Cellular_Components-Unnamed_17
Caption: replication fork and the cytoskeletal regulatory Arp2/3 and CCT complexes (Supplementary Figure 2A and **Supplementary Table 2**)

Genes (24): VRK1, APEX1, ANP32A, CCT2, HNRNPD, SNRPD1, RPL6, PYM1, DYNC1H1, DDX17, H1-10, RPS27A, RCC2, FAU, SYNCRIP, NONO, RPL10, CCT3, TRIM28, HNRNPA0, HNRNPK, RPS21, RPLP0, RPL7
Column: oncotarget-08-77061-s003.xlsx-Cellular_Components-Unnamed_18
Caption: replication fork and the cytoskeletal regulatory Arp2/3 and CCT complexes (Supplementary Figure 2A and **Supplementary Table 2**)

Genes (27): NPM1, CCT2, ECPAS, EIF1AX, RPLP1, RPL10, RPL6, CPOX, PRPF19, RBBP4, SNRPD2, CCT3, BUB3, RPS23, H2BC12, KIF11, H1-10, HNRNPF, SND1, TOP1, GAPDH, RPS3A, RPLP2, RPLP0, XRCC6, RPL11, RPS27A
Column: oncotarget-08-77061-s003.xlsx-Cellular_Components-Unnamed_19
Caption: replication fork and the cytoskeletal regulatory Arp2/3 and CCT complexes (Supplementary Figure 2A and **Supplementary Table 2**)

Genes (27): RPL11, RPLP1, SF3B1, ACTN4, RPLP0, PTBP1, RPS27A, SBDS, TOP1, RPL34, RPL31, CCT8, RPS23, NONO, FAU, RPL10, RPL9, SMARCC2, CPOX, APEX1, RBBP4, H1-10, MSH6, SYNCRIP, CCT3, PABPC1, RPS24
Column: oncotarget-08-77061-s003.xlsx-Cellular_Components-Unnamed_20
Caption: replication fork and the cytoskeletal regulatory Arp2/3 and CCT complexes (Supplementary Figure 2A and **Supplementary Table 2**)

Genes (29): RPSA, SRSF2, RPL8, HNRNPA2B1, H2BC12, HNRNPC, RPL11, MCM3, ACTN4, TOP1, RPLP2, RPS27A, SNRPN, RPS4X, DNMT1, CCT2, MAP4, SSRP1, EIF1AX, LRPPRC, RPLP0, BYSL, RPLP1, SND1, RPL10, FAU, PYM1, RPS3A, RPS24
Column: oncotarget-08-77061-s003.xlsx-Cellular_Components-Unnamed_21
Caption: replication fork and the cytoskeletal regulatory Arp2/3 and CCT complexes (Supplementary Figure 2A and **Supplementary Table 2**)

Genes (26): RBBP7, RPL11, RPS9, PTBP1, GEMIN7, PFKM, SYCP2, RPL10, ECPAS, TCP1, PYM1, RPL34, SFPQ, RPS18, BYSL, RPS4X, CCT2, RUVBL1, FAU, DDX17, RPLP0, EIF1AX, RPSA, CCT3, RPLP1, NPM1
Column: oncotarget-08-77061-s003.xlsx-Cellular_Components-Unnamed_22
Caption: replication fork and the cytoskeletal regulatory Arp2/3 and CCT complexes (Supplementary Figure 2A and **Supplementary Table 2**)

Genes (24): RPS4X, RPL12, SMC4, RPL10, YARS1, RPS19, H2BC12, RPL8, HNRNPA2B1, NPM1, H1-10, RPS9, SNRPN, RPL11, RPLP1, PTBP1, RPLP0, H1-4, RPL3, NONO, MCM3, CCT6A, RPS18, RBM39
Column: oncotarget-08-77061-s003.xlsx-Cellular_Components-Unnamed_23
Caption: replication fork and the cytoskeletal regulatory Arp2/3 and CCT complexes (Supplementary Figure 2A and **Supplementary Table 2**)

Genes (24): DDX17, RPL11, RPA1, ACTN1, PYM1, RPS16, HNRNPA2B1, RPL12, PSPC1, MCM3, DYNC1H1, CCT3, MCM4, RPS6, NPM1, RPS4X, RBBP4, RPS19, RPS27A, FTSJ3, RPLP1, SF3B6, RPL5, RPL10
Column: oncotarget-08-77061-s003.xlsx-Cellular_Components-Unnamed_24
Caption: replication fork and the cytoskeletal regulatory Arp2/3 and CCT complexes (Supplementary Figure 2A and **Supplementary Table 2**)

Genes (23): RPS14, RPS16, ACTN1, RPS5, RPL11, APEX1, RPL5, RPLP1, RPS6, RPS18, HNRNPR, FAU, H2BC12, RPL12, RBBP4, SND1, RPL36AL, DDX5, BYSL, H1-3, RPS27A, RBBP7, ACTL6A
Column: oncotarget-08-77061-s003.xlsx-Cellular_Components-Unnamed_25
Caption: replication fork and the cytoskeletal regulatory Arp2/3 and CCT complexes (Supplementary Figure 2A and **Supplementary Table 2**)

Genes (26): HNRNPA1, HNRNPR, RPL36AL, RCC2, RPS15, PTBP1, RPS14, RPS19, PDS5A, RUVBL2, EIF1AX, PYM1, NUCLEOLIN, RPL11, RPL35A, RPL3, RPL10, RPLP0, ECPAS, ACTN4, HNRNPU, RPS8, MRTO4, FTSJ3, RPS27A, RPS5
Column: oncotarget-08-77061-s003.xlsx-Cellular_Components-Unnamed_26
Caption: replication fork and the cytoskeletal regulatory Arp2/3 and CCT complexes (Supplementary Figure 2A and **Supplementary Table 2**)

Genes (29): BYSL, HNRNPR, EML4, RPS16, RPL35A, RUVBL1, DHX9, HNRNPU, SRSF3, DNAJC2, RPL4, RPS8, RPL10, ECPAS, RPS12, PA2G4, RPL12, RPL11, MRTO4, MCM5, RPLP0, H1-5, SMARCC2, SPTAN1, RPS4X, RPS7, RPS15, RPLP1, SND1
Column: oncotarget-08-77061-s003.xlsx-Cellular_Components-Unnamed_27
Caption: replication fork and the cytoskeletal regulatory Arp2/3 and CCT complexes (Supplementary Figure 2A and **Supplementary Table 2**)

Genes (27): TRIM28, PA2G4, PCNA, HNRNPU, RPS18, BYSL, RPL5, PSMA2, RPLP0, RPL10, RPS15, RPS7, RPS14, RPL7A, ECPAS, RPS19, ACTN4, MRTO4, RPL12, EIF2S3, DNM2, RPS27A, RBM39, RPLP1, HNRNPA2B1, RPS13, RPS12
Column: oncotarget-08-77061-s003.xlsx-Cellular_Components-Unnamed_28
Caption: replication fork and the cytoskeletal regulatory Arp2/3 and CCT complexes (Supplementary Figure 2A and **Supplementary Table 2**)

Genes (25): DNMT1, SUB1, PSMA1, RUVBL2, RPLP1, RPS13, RPS19, RPS15, RPS18, SNRPA, RPL10, PA2G4, PTBP1, RPL26, ECPAS, RPL11, SNRPN, RPS10, FAU, RCC2, MCM3, YARS1, PARP1, RPS27A, ACTN1
Column: oncotarget-08-77061-s003.xlsx-Cellular_Components-Unnamed_29
Caption: replication fork and the cytoskeletal regulatory Arp2/3 and CCT complexes (Supplementary Figure 2A and **Supplementary Table 2**)

Genes (24): RCC2, RPS10, RPL11, ECPAS, BUB3, GEMIN7, BYSL, RPS19, RPS16, RPS18, RPS14, SERBP1, RPS12, PTBP1, RPL23A, RPL4, RPS11, FAU, ARPC1B, HNRNPH1, ACTN1, RBM39, SMC4, YARS1
Column: oncotarget-08-77061-s003.xlsx-Cellular_Components-Unnamed_30
Caption: replication fork and the cytoskeletal regulatory Arp2/3 and CCT complexes (Supplementary Figure 2A and **Supplementary Table 2**)

Genes (21): RPS15, RPS13, SNRPE, GTF3C4, RCC2, RPL24, RPL10, ACTN4, RPS14, RPL12, RPL35, HNRNPA2B1, MCM3, RPL7A, RPL11, RPS16, RPS11, RUVBL1, EIF2S3, RPL36AL, RPS19
Column: oncotarget-08-77061-s003.xlsx-Cellular_Components-Unnamed_31
Caption: replication fork and the cytoskeletal regulatory Arp2/3 and CCT complexes (Supplementary Figure 2A and **Supplementary Table 2**)

Genes (22): RPL11, EEF2, RCC2, RPL12, SNRPE, ECPAS, RBBP7, RPL27A, RPS10, RPS16, RPL35A, SNRPN, EIF2S1, SMARCC2, RPS18, RPL26, RPL28, RPL35, PTBP1, RPS12, RPS14, RPS15
Column: oncotarget-08-77061-s003.xlsx-Cellular_Components-Unnamed_32
Caption: replication fork and the cytoskeletal regulatory Arp2/3 and CCT complexes (Supplementary Figure 2A and **Supplementary Table 2**)

Genes (22): RPS12, ECPAS, RPL12, RPS14, RPS13, YARS1, SUPT16H, HNRNPR, RPL23A, RPS15, PSMA4, RPL29, LRPPRC, RPS15A, RPS19, RPS11, RPS16, ACTN1, ACTN4, MCM4, RPL27A, SF3B6
Column: oncotarget-08-77061-s003.xlsx-Cellular_Components-Unnamed_33
Caption: replication fork and the cytoskeletal regulatory Arp2/3 and CCT complexes (Supplementary Figure 2A and **Supplementary Table 2**)

Genes (22): PCNA, YARS1, HNRNPU, HMGB1, RPL18A, AKAP8, RPS13, RPS9, BYSL, RPS27A, RPS12, NUCLEOLIN, ARCN1, RPL35, EIF2S1, RPS15A, RPL36, RPS14, RCC2, SF3B6, RPL24, ACTN1
Column: oncotarget-08-77061-s003.xlsx-Cellular_Components-Unnamed_34
Caption: replication fork and the cytoskeletal regulatory Arp2/3 and CCT complexes (Supplementary Figure 2A and **Supplementary Table 2**)

Genes (24): SNRPA, EIF2S3, RPL22, DNMT1, SSB, PSMA1, RPL28, HMGB2, BCR, EIF2S2, SF3B6, RPL36, HNRNPA2B1, RPL27A, RPS13, RPS15, RPS10, AKAP8, RPS16, BYSL, HNRNPR, RPL36AL, SNRPE, RPL38
Column: oncotarget-08-77061-s003.xlsx-Cellular_Components-Unnamed_35
Caption: replication fork and the cytoskeletal regulatory Arp2/3 and CCT complexes (Supplementary Figure 2A and **Supplementary Table 2**)

Genes (23): RPL29, AKAP8, EIF4A1, MCM5, HNRNPU, PTBP1, SF3B6, MDH2, SERBP1, RPS15A, RPL24, RPL21, RPL35A, RPS10, EIF2S2, SNRPE, RPS25, MGMT, BYSL, RPL38, RPS18, RPS11, RPS12
Column: oncotarget-08-77061-s003.xlsx-Cellular_Components-Unnamed_36
Caption: replication fork and the cytoskeletal regulatory Arp2/3 and CCT complexes (Supplementary Figure 2A and **Supplementary Table 2**)

Genes (24): FUS, LRPPRC, RPL35, RPL18A, ILF3, SNRPE, PA2G4, RPS14, ACTN1, MDH2, RPL36, RPS11, SRSF3, RPS25, BYSL, MRTO4, RPS12, PRKDC, PTBP1, RPS26, RPS13, ACTN4, RUVBL2, RPS18
Column: oncotarget-08-77061-s003.xlsx-Cellular_Components-Unnamed_37
Caption: replication fork and the cytoskeletal regulatory Arp2/3 and CCT complexes (Supplementary Figure 2A and **Supplementary Table 2**)

Genes (23): HNRNPR, MRTO4, PA2G4, RPL23, RPS13, DDX5, RPS19, LRPPRC, HMGB1, EIF2S1, RPL38, CALR, RPS27, RPS26, RPS18, PTBP1, RPA1, RPL27A, EIF2S3, SNRPN, ALDOA, RPS10, RUVBL1
Column: oncotarget-08-77061-s003.xlsx-Cellular_Components-Unnamed_38
Caption: replication fork and the cytoskeletal regulatory Arp2/3 and CCT complexes (Supplementary Figure 2A and **Supplementary Table 2**)

Genes (22): RPS25, HNRNPU, SRP9, RPS6, PRPF19, HNRNPA2B1, RPS15, RPS11, RPL13A, RPS15A, EIF2S3, RPS16, RPL30, RPS10, RPS27, RPS19, ARPC1B, CALR, HMGB1, SRSF3, HMGB2, ACAT1
Column: oncotarget-08-77061-s003.xlsx-Cellular_Components-Unnamed_39
Caption: replication fork and the cytoskeletal regulatory Arp2/3 and CCT complexes (Supplementary Figure 2A and **Supplementary Table 2**)

Genes (22): RPS28, EIF2S1, RPS14, RPS25, HMGB2, RPS18, NUCLEOLIN, GLUD1, RCC2, RPL30, ACAT1, PTBP1, EIF2S2, RPL22, YWHAZ, RPS11, SRSF3, PA2G4, RPL36, HNRNPL, MDH2, RPS26
Column: oncotarget-08-77061-s003.xlsx-Cellular_Components-Unnamed_40
Caption: replication fork and the cytoskeletal regulatory Arp2/3 and CCT complexes (Supplementary Figure 2A and **Supplementary Table 2**)

Genes (24): RPS25, EIF2S1, RPS19, CALR, MRTO4, SERBP1, RPS28, RPL38, RPS12, RPS27, RPL7, SF3B1, RPS16, EEF2, RPS14, HNRNPA1, ALDOA, HNRNPA3, GLUD1, SNRPB2, SNRPE, HMGB2, RPL21, RPS18
Column: oncotarget-08-77061-s003.xlsx-Cellular_Components-Unnamed_41
Caption: replication fork and the cytoskeletal regulatory Arp2/3 and CCT complexes (Supplementary Figure 2A and **Supplementary Table 2**)

Genes (21): ACAT1, PSMA2, SYCP2, CALR, VRK1, RPL7, RPL30, RPS19, RPS14, HNRNPA3, SERBP1, RCC2, MRTO4, HNRNPR, RPS13, RPL6, PNPT1, RPS15, RPS25, PRKDC, SET
Column: oncotarget-08-77061-s003.xlsx-Cellular_Components-Unnamed_42
Caption: replication fork and the cytoskeletal regulatory Arp2/3 and CCT complexes (Supplementary Figure 2A and **Supplementary Table 2**)

Genes (20): RPS13, RPS26, RPS25, VRK1, RPS16, RPS27, HNRNPU, RPL6, RCC2, RPS12, RPS10, RPL31, RPS7, EIF2S2, CALR, RPS28, HNRNPK, ACAT1, RPS14, PSMA1
Column: oncotarget-08-77061-s003.xlsx-Cellular_Components-Unnamed_43
Caption: replication fork and the cytoskeletal regulatory Arp2/3 and CCT complexes (Supplementary Figure 2A and **Supplementary Table 2**)

Genes (21): RPS26, HTATSF1, RPS13, RPS11, RPL34, SERBP1, RPL31, HNRNPA3, RCC2, RUVBL2, RPS25, RPA1, PSMA2, PA2G4, HNRNPF, EIF2S1, RPS27, RPL7, ACAT1, RPS16, RPS15
Column: oncotarget-08-77061-s003.xlsx-Cellular_Components-Unnamed_44
Caption: replication fork and the cytoskeletal regulatory Arp2/3 and CCT complexes (Supplementary Figure 2A and **Supplementary Table 2**)

Genes (22): NPM1, EIF3D, SERBP1, RPS26, HNRNPA3, PRPF19, SNRPA, SLC4A1AP, MCTS1, AKAP8, RPL34, HTATSF1, ARPC1B, RPS12, RPL8, RPS25, RPS19, RPL6, HNRNPL, RPS14, RPL30, RPS15
Column: oncotarget-08-77061-s003.xlsx-Cellular_Components-Unnamed_45
Caption: replication fork and the cytoskeletal regulatory Arp2/3 and CCT complexes (Supplementary Figure 2A and **Supplementary Table 2**)

Genes (23): SLC4A1AP, RPS12, EIF3D, RPL3, RPS26, RPS13, RPS14, RPS10, RPL8, PABPC1, RPS15, VRK1, ILF2, MDH2, TRIM33, ACTL6A, PSMA1, RUVBL1, RPS27, RPL31, HNRNPA3, RPS28, EIF2S1
Column: oncotarget-08-77061-s003.xlsx-Cellular_Components-Unnamed_46
Caption: replication fork and the cytoskeletal regulatory Arp2/3 and CCT complexes (Supplementary Figure 2A and **Supplementary Table 2**)

Genes (24): HNRNPK, RPS13, ALDOA, NPM1, RPS15, RCC2, PA2G4, DHX9, RPL23, RPS11, HNRNPL, RPL34, RPS28, PABPC1, MVK, RPL5, GEMIN7, SET, RBM39, VRK1, RPL7, RPS12, RPS27, EIF2S1
Column: oncotarget-08-77061-s003.xlsx-Cellular_Components-Unnamed_47
Caption: replication fork and the cytoskeletal regulatory Arp2/3 and CCT complexes (Supplementary Figure 2A and **Supplementary Table 2**)

Genes (22): RPL7, RPL9, RPL8, RPS18, RPS28, RPSA, RPS15, ARPC3, RCC2, RPL32, VRK1, RPL4, PSMA4, DHX9, RPS13, RPS27, SNRPE, RPS10, APEX1, EIF2S2, CALR, RPL3
Column: oncotarget-08-77061-s003.xlsx-Cellular_Components-Unnamed_48
Caption: replication fork and the cytoskeletal regulatory Arp2/3 and CCT complexes (Supplementary Figure 2A and **Supplementary Table 2**)

Genes (23): SERBP1, LRPPRC, RPL6, ACAT1, RPL7A, RPS10, RPL3, RPS19, SNRPB2, RPS11, GTF3C4, UBTF, ZC3H15, RPS28, PABPC1, AKAP8, RPS12, PSMB1, EIF2S2, RPL5, RPSA, HNRNPF, HNRNPK
Column: oncotarget-08-77061-s003.xlsx-Cellular_Components-Unnamed_49
Caption: replication fork and the cytoskeletal regulatory Arp2/3 and CCT complexes (Supplementary Figure 2A and **Supplementary Table 2**)

Genes (21): ACTB, RPL31, RPL5, RPS12, CALR, NPM1, RPS25, PABPC1, SUB1, HMGB1, RPL4, RPS14, MDH2, ACTL6A, RPS20, AKAP8, RPS16, ZC3H15, RPS11, RPL9, RPS13
Column: oncotarget-08-77061-s003.xlsx-Cellular_Components-Unnamed_50
Caption: replication fork and the cytoskeletal regulatory Arp2/3 and CCT complexes (Supplementary Figure 2A and **Supplementary Table 2**)

Genes (23): PSPC1, GTF3C4, SSRP1, HNRNPF, FUS, RPL7A, RHBDF1, SNRPE, RPS11, SUB1, RCC2, HNRNPA3, RPS13, RPS21, HNRNPL, RPS20, HMGB2, RPL9, RPL4, NPM1, EIF2S1, RPL3, RPS10
Column: oncotarget-08-77061-s003.xlsx-Cellular_Components-Unnamed_51
Caption: replication fork and the cytoskeletal regulatory Arp2/3 and CCT complexes (Supplementary Figure 2A and **Supplementary Table 2**)

Genes (23): PSMA4, RPS23, MGMT, HNRNPD, RPS11, NPM1, RPS10, RPS20, LRPPRC, RPL5, RPS13, RPL34, RPS15, HNRNPA3, BUB3, RPS9, ALDOA, RHBDF1, RPS26, RPL8, RPL7A, RPS21, NUP153
Column: oncotarget-08-77061-s003.xlsx-Cellular_Components-Unnamed_52
Caption: replication fork and the cytoskeletal regulatory Arp2/3 and CCT complexes (Supplementary Figure 2A and **Supplementary Table 2**)

Genes (23): EDF1, DDX5, DNAJB1, RPS9, RPL35, RPL3, RPL5, EIF2S1, RPS25, VRK1, MDH2, DHX9, MCTS1, ALDOA, RPS11, CALR, RPS21, ACTB, RPS24, SUB1, RPL8, RPS20, RPS23
Column: oncotarget-08-77061-s003.xlsx-Cellular_Components-Unnamed_53
Caption: replication fork and the cytoskeletal regulatory Arp2/3 and CCT complexes (Supplementary Figure 2A and **Supplementary Table 2**)

Genes (23): ALDOA, MSH6, HMGB1, RPS27, RPS21, SUB1, RPS26, PABPC1, RPS24, RPS23, MCTS1, ACAT1, SNRPA, MDH2, NPM1, PRKDC, RPS6, HNRNPD, RPS14, TRIM28, RPSA, PARP1, RPL5
Column: oncotarget-08-77061-s003.xlsx-Cellular_Components-Unnamed_54
Caption: replication fork and the cytoskeletal regulatory Arp2/3 and CCT complexes (Supplementary Figure 2A and **Supplementary Table 2**)

Genes (21): EIF2S2, RPL3, RPS23, HNRNPA3, RPSA, RPS27, RPS9, RPS28, RPL36, HNRNPA1, HMGB2, MDH2, RPL26, DDX5, RPS13, RPS24, ALDOA, RPL5, DHX9, HNRNPC, YWHAB
Column: oncotarget-08-77061-s003.xlsx-Cellular_Components-Unnamed_55
Caption: replication fork and the cytoskeletal regulatory Arp2/3 and CCT complexes (Supplementary Figure 2A and **Supplementary Table 2**)

Genes (21): ALDOA, FUS, SLC4A1AP, RPL5, RPSA, HNRNPA0, RPL10A, RPS25, CNBP, RPS15, SSB, HNRNPK, RPS24, SUB1, HNRNPA1, RPS9, RPA1, MRGBP, NUP153, AKAP8, DHX9
Column: oncotarget-08-77061-s003.xlsx-Cellular_Components-Unnamed_56
Caption: replication fork and the cytoskeletal regulatory Arp2/3 and CCT complexes (Supplementary Figure 2A and **Supplementary Table 2**)

Genes (23): RPS26, RPL26, RPS7, HNRNPA1, RPSA, FUS, RPS6, SUB1, RPS28, RPL10A, RPS9, RHBDF1, RPS12, CALR, RPL4, HNRNPL, TCP1, SYCP2, SNRPE, GLUD1, HNRNPA0, RPL23A, RPS20
Column: oncotarget-08-77061-s003.xlsx-Cellular_Components-Unnamed_57
Caption: replication fork and the cytoskeletal regulatory Arp2/3 and CCT complexes (Supplementary Figure 2A and **Supplementary Table 2**)

Genes (21): SUB1, RPS9, RPS7, RHBDF1, PNPT1, SNRPA, PABPC1, CCT7, RPS20, HNRNPA3, LRPPRC, TCP1, SRSF2, ACAT1, SSB, CALR, RPS27, DDX5, RPL24, RPL7, RPL4
Column: oncotarget-08-77061-s003.xlsx-Cellular_Components-Unnamed_58
Caption: replication fork and the cytoskeletal regulatory Arp2/3 and CCT complexes (Supplementary Figure 2A and **Supplementary Table 2**)

Genes (21): RPS25, RPS6, RPL26, RPS9, HNRNPA1, SSB, STIP1, RPS13, FUS, UBTF, RPL7A, HNRNPA3, PABPC1, CCT7, SRSF2, RPL23A, YWHAB, RPS21, VRK1, RPL6, ACAT1
Column: oncotarget-08-77061-s003.xlsx-Cellular_Components-Unnamed_59
Caption: replication fork and the cytoskeletal regulatory Arp2/3 and CCT complexes (Supplementary Figure 2A and **Supplementary Table 2**)

Genes (21): SFPQ, HNRNPF, RPS7, HMGB1, RPS6, RPS9, RPS10, SRSF2, ACLY, RPL7A, PRPF19, RPL24, CKMT1A, RPS28, RPS25, DDX5, RPS26, RPS20, RPS23, HNRNPA3, RPS5
Column: oncotarget-08-77061-s003.xlsx-Cellular_Components-Unnamed_60
Caption: replication fork and the cytoskeletal regulatory Arp2/3 and CCT complexes (Supplementary Figure 2A and **Supplementary Table 2**)

Genes (21): RPL23A, RPS25, SRSF2, RPS8, RPS6, CKMT1A, RPS24, SRSF5, RPS11, CALR, HMGB2, RPL9, HNRNPA1, MRGBP, DDX5, SMARCC2, RPS21, HTATSF1, SF3B1, RPS26, RPS27
Column: oncotarget-08-77061-s003.xlsx-Cellular_Components-Unnamed_61
Caption: replication fork and the cytoskeletal regulatory Arp2/3 and CCT complexes (Supplementary Figure 2A and **Supplementary Table 2**)

Genes (21): RPS7, HDLBP, SLC4A1AP, RPS27, RPS26, PSPC1, RPL8, RPS23, RPL28, RPL24, HNRNPA1, VRK1, SNRPE, PRPSAP1, SRSF5, RPSA, PPIB, APEX1, RPS5, CCT4, ACAT1
Column: oncotarget-08-77061-s003.xlsx-Cellular_Components-Unnamed_62
Caption: replication fork and the cytoskeletal regulatory Arp2/3 and CCT complexes (Supplementary Figure 2A and **Supplementary Table 2**)

Paper: PMC5652764 (part 1 of 3)
